Paper: PMC3400100
Source: Rummagene, which extracts columns of genes from supplementary tables. Genes are given as human symbols even where the study used another organism, and not in the table's order.

Column: srhe41-170.nxml--Unnamed_1
Caption: As seen in **Table 2**  List of up- and down-regulated genes (chemokines and transcription factors)Gene symbolCXCL9CCL5CXCL10CCL3L1CXCL12CCL3STAT1IRF1
Genes (8): CXCL9 STAT1 CXCL10 IRF1 CCL5 CCL3 CCL3L1 CXCL12
